Paper: PMC12824659 (part 2 of 9)
Gene lists read by software from the paper's tables and supplementary files (Rummagene). Names were converted to human gene symbols, whatever the organism studied; row order is not kept.

Column: BLOOD_BLD-2024-027692-mmc9.xlsx-Zhang_et_al-Unnamed_17
Genes (793): MRPL40, TMED1, RIOK1, GET3, TBL3, ANKRD27, SF3A3, HSPE1, MCM6, MED24, ADAMTS14, CENPW, CPSF1, THAP4, SHARPIN, DLAT, AMT, STK25, HNRNPAB, RUVBL1, GAL, RITA1, SUCLG2, CCDC124, ZWINT, HSD17B8, COQ9, NDUFS2, MRPL20, FTSJ3, MPDU1, GBGT1, PRPS1, PPP1R8, MRPL19, SLC39A8, SAMM50, MRPS18B, NADK2, FAM124B, MRPL15, ORC4, ANAPC7, ISOC2, KAT5, CHCHD3, TRAP1, CCNB2, MRPL48, NCLN, ASL, NAT10, NUDC, PCCB, TRMT2A, ARMC1, RAD18, MRPS15, TMEM14C, FADS2, HARS1, HSPA9, EMG1, MRTO4, TPGS2, RBFA, ISCA2, NDUFAF4, GPN1, TIMCC, MRPS9, ALKBH3, ALKBH4, CCDC112, URM1, CHCHD1, TMEM141, ADSS2, BMS1, DKC1, MRPL52, PSMB5, METTL1, NEURL1, UCHL5, NUP188, GTF3C5, MRPL51, PRDX2, PSMD7, EEF1E1, MRPS31, UCHL3, MIPEP, ECI1, RRP7A, RFC2, PSMC3, CIAPIN1, PDHA1, MRPS35, HDDC3, YJU2, SRPK1, POLR2H, UTP20, UROD, TOMM40, AATF, ETFA, TST, PNMT, MRPL18, ISOC1, PTGES3, MICOS10, TIMMDC1, CMSS1, MALSU1, VPS25, UBQLN4, MACROD1, SERPINE2, FAHD2B, LPCAT3, WDR77, FARSB, UTP18, CTNNBL1, DNAJC17, RAD50, GLRX3, MRPL12, PITHD1, NOP58, RSRC1, PUF60, MMAB, THEM6, MRGBP, PUS7, ATAD3A, FAM89A, BANF1, POLR3K, UBAC1, CPSF4, CENPK, GCSH, POP5, ERI1, MRPS26, TP53, ARFRP1, NPM3, NFS1, GLOD4, PDCD11, IFRD2, PHF6, MICU2, FXN, GCAT, MCCC2, AAMP, PSMC2, SLC27A5, USP48, PSMG1, GRTP1, LONP1, EMC6, CISD2, MAGOHB, HMGN5, RRM1, PPT2, MTMR4, SLC29A1, PNPT1, NDUFS1, COCH, HBS1L, NUP37, STIP1, MRPL2, PTCD3, SPC25, MLST8, IARS1, ALKBH2, FASTKD4, DCTPP1, TIMM10, EAPP, MRPS10, NCAPH, MRPS2, ELOVL6, GTF2A2, KIF22, AHCY, LCA5, ACO2, MTFR2, DDX28, THOC3, GOSR2, ESYT1, COA4, NDUFV2, NOLC1, MRPL46, OIP5, CHMP4A, CCDC137, IMP4, FAM178B, POLDIP2, MLH1, RCCD1, GALNT10, DHX33, MRPS34, EIF2S1, MAD2L1, HDAC7, TAF6, TPX2, TACO1, MTCH2, FANCD2, TFR2, RPL26L1, EIF5B, DPCD, TMEM222, PSMA5, RBM42, CHEK2, PRMT1, EIF3J, BCL2L12, ATIC, FDPS, EPRS1, TRMT112, NDUFB6, SMIM10, DNPH1, NME1, COMMD4, MRPL39, MRPL13, ZMAT2, POLRMT, NFIA, FARSA, SNRNP40, CDCA3, THOC2, MTIF2, PARPBP, CENPM, CDC16, SLC38A5, SIGMAR1, MKKS, VARS1, HSD3B7, PCID2, MUS81, THOP1, ST6GALNAC1, MSH2, MRPL28, LRPPRC, ATP11C, DPY30, GSTT1, FUZ, DCUN1D5, CINP, MIS18A, MOGS, CXADR, RMDN2, LDB1, FAF2, GUF1, MRPL42, FAM114A2, PSMD3, CCT5, ABCF1, LYAR, TRIP13, RPUSD1, COA1, LXN, MRPS11, DHODH, RPP40, B4GALT2, RHOT2, XPO5, ECI2, NIPSNAP3A, RPL22L1, U2SURP, NUP62, EMC1, CSE1L, UBA5, SKIC8, GSPT1, TRAPPC4, PIH1D1, BOLA3, UNG, ABCF2, UTP14A, ACAA2, IPO4, CEP85, AHSA1, GTF2H3, ADPRS, PRDX3, CUL4A, NDUFAB1, UBAP2, MYBBP1A, ALG1, MUC1, MPC2, POP7, GPS1, TSR1, COPS5, DNAJC8, ZNF706, VPS29, MRPL34, THOC6, DDX18, TRIB2, KIF2C, PDAP1, GADD45GIP1, SF3B3, ANAPC1, AKR1C1, GART, EPS15L1, POLA2, ABCE1, NEDD4L, TRUB2, SDHD, ANK1, NSUN5, SNRPG, NOP56, EXOSC8, CUTC, APOC1, MRPS16, DOHH, ERAL1, KEAP1, CD40LG, HSDL2, DNTTIP1, ACTL6A, L3MBTL2, GTPBP4, HSPBP1, FASTKD1, PPAN, RTCB, PLRG1, SEC14L2, FSCN1, CMBL, PUS1, POLE2, H1-5, CKS2, CAD, PAFAH1B3, MTX2, SLX9, LEO1, EXOSC1, MPHOSPH10, METTL5, CKS1B, PNPO, GFM1, ALG3, DAP3, JMJD8, AIMP2, NBAS, GRPEL2, CDK7, APOBEC3C, EIF2B3, AAAS, POLD1, ASNSD1, LARS2, MRPL27, CCT6A, PSMD1, DGCR6L, PARN, TTC32, SLC19A1, GMNN, POLD2, HBB, CNRIP1, MRPL24, DEPDC1B, SLC27A2, CENPV, TTC1, CDK5RAP1, SURF6, EPCAM, PRPF31, FOXRED1, TELO2, PDSS1, PNPLA4, DCAF13, EXOSC5, EXOSC7, TCHP, CARS2, ZFPL1, VPS72, MRPL37, MRPL4, PAK1IP1, KDM1A, TIPIN, DNAJC2, CHMP1A, SNW1, PSMG4, HIGD1A, HES6, CDC23, SUPT16H, PMPCA, PDHB, SF3B4, PRKAB1, ATP5MC1, RUVBL2, GRPEL1, FN3KRP, TMEM161A, RNASEH2A, RPF2, TIMM8B, FBXO7, ALDH1A1, BRIX1, HSPD1, NOP10, CCT3, LRRC59, ABCB8, OMA1, RILP, QTRT1, APEH, ATP5IF1, NOL10, RRP1, MRPL43, NELFB, ACAD9, VDAC3, NUP93, GTPBP3, NOC4L, PPA2, GATA1, PINX1, TUBB2A, NDUFAF2, VBP1, WDR18, MNS1, LAS1L, ECSIT, CCDC86, NUBP2, SLC39A3, GCDH, CKAP5, HAT1, TXNL1, MTHFD1, CNNM2, DPH2, FANCI, SMYD5, PRPF19, MPST, HPRT1, HEBP1, NUP107, PIR, VPS26A, TSFM, NMU, TIMM44, SLIRP, PEX7, RFC4, PRMT5, MED16, DRG1, MRPL1, WDR43, DDX1, ARMC6, CDK4, BCS1L, SARS2, REXO2, IMMP2L, ECH1, DRG2, PPIL1, HBD, MRPL22, RFXANK, PRIM1, BAG2, POLR2F, PWP1, RMND5B, CD320, MGST2, LARS1, ELAC2, CDK5RAP3, MYH10, ITPA, BUB1, ERI3, PAICS, NOP14, UQCC2, MRPL36, FEN1, VRK1, NDUFA8, SLC25A13, MRPL16, MRPL47, TRAPPC3, RALBP1, DEXI, TRAF2, TMEM97, ACLY, KIF15, REC8, WDR12, ENG, ZNRD2, PARP2, RNF126, COMMD1, DIMT1, EBNA1BP2, ARHGAP22, EIF2B1, ACOT13, CLN6, SDHA, ATAD3B, POP4, GALNT6, PHB1, CCDC34, POLA1, CCHCR1, FH, TFAP4, FAHD1, FUNDC2, TAF9, DPM2, CDC42BPA, SRSF1, MECR, DES, RPAP3, RPA2, MOSPD3, EPHB4, CLUH, CPSF3, DUS3L, MRPL49, ADRM1, BCCIP, GNL2, HLTF, CISD1, TIMM13, MRPL3, ENTPD6, LTBP4, TGM2, PYCR1, DAXX, RFK, SHMT1, GEMIN2, MAP7, MRPS18C, FARS2, PCMT1, RNF5, NOC2L, AK2, BLVRA, PA2G4, CASP6, PES1, GRWD1, SLC39A4, CBLL1, NIFK, CDH1, MRPS12, DCAF7, G3BP1, SDAD1, GTF2F2, MRPS22, APOBEC3B, AKAP1, MCM3, MRPL41, CTU2, TTLL12, FKBP4, MCM10, ACAT1, DLD, RABEPK, ZNHIT3, BLVRB, RFC5, GPN3, KCNH2, FHL2, TBC1D7, WDR70, SGTA, NTHL1, MRPS23, BPHL, TXN2, SCO1, MRPS18A, UPF3B, NDUFS3, SORD, NMI, PELP1, MRPS7, SNRPD1, ECHDC1, TIMM50, PLEKHJ1, MRPS25, CCT4, DNAJC19, HOOK1, DDX23, NEDD4, IMMT, RPUSD3, SFXN4, TIMM22, WDR46, DNAJC11, INO80C, TARS2, GOT2, CENPT, PSMD11, ERCC6L, NUP160, POC1A, MRPL14, AIFM1, DNAJA3, KCNN4, PCYT2, MRRF, MIX23, PSMC1, UBE2J2, GNL3, EIF2B5, GAD1, GAR1, CPSF2, PPIE, ICAM4, GTF3C6, PSMC4, CD82, PPIH, PSME3, ORC3, UBAP2L, NTMT1, MRPL21, EEFSEC, NME4, AFMID, DHRS11, DDX54, HAGHL, CWC27, HK1, PPP5C, SNX1, USP5, RRP9, PFDN6, SSB, NOP16, GPATCH4, NT5C, TAB1, PRMT3, BRF2, LRRC47, COQ3, FLAD1, TONSL, PPID, SRRD, HSPA4, NMNAT3, MCM8, PSMD14, MKS1, DECR1, SLC35A4, TRAIP, CBR1, PPP1R11, TEX261, PSMA3, ARV1, C1D, TMEM14A, SYNGR1, DDX10, CDK10, PRXL2B, DDX41, DDX56, GTF2H1, LYPLA2, PTRH1, NME7, PTGES2, ZWILCH, TRAPPC12, MTX1, KIF4A, ADSL, SDHC, MDN1, PKLR, CCT2

Column: BLOOD_BLD-2024-027692-mmc9.xlsx-Zhang_et_al-Unnamed_18
Genes (882): CENPV, LDB1, DDX1, HDDC2, PPIE, LRPPRC, CHCHD1, TFAP4, SLC27A2, PLEKHJ1, GEMIN7, GPN3, CCHCR1, DYNLRB1, EXOSC5, UQCRC2, GATA1, DPM2, RNASE1, ABCB8, MRPS25, EXOSC8, HES6, FAHD2B, POLE2, SNAPIN, TXNDC9, WIPF3, MRPL50, IMPACT, SNX8, ASH2L, PRPSAP2, THOC3, SPAG16, SLC39A8, SLIRP, MRPS22, RAB40B, NUP37, LRRCC1, ZMYND19, EIF4E2, TBC1D7, PSMA4, GOSR2, TMEM14C, MRRF, PRPS1, WDR77, SLC27A5, RMND5B, THEM6, MRPS23, MGST2, ERAL1, MRPL20, MMADHC, CD320, PPID, ISOC2, ATG4C, STRADB, NADK2, PUS7, RRP7A, PUS1, NDUFB3, WDR18, COMMD10, E2F4, GRWD1, CDC42BPA, METTL1, MRPS33, PTCD3, AKIP1, GADD45GIP1, ASL, MPLKIP, PEX7, DNAJC11, BSG, ARFRP1, EXOSC1, TXNRD2, CSNK2A1, PSMA5, BLVRA, PIGH, RITA1, MRPL21, FOXRED1, SRD5A3, NIPSNAP3A, PSTK, MOSPD3, GRTP1, HSD17B4, ACTL6A, MRPS9, MAP7, EPHB4, NARF, TGM2, PPIH, EEFSEC, IARS1, PSMD4, CMSS1, ATP5IF1, RARS1, ACSS1, MKKS, MRPS11, PNPT1, SNAPC5, FAM216A, RPL22L1, MRPL46, GAR1, BCS1L, ECHDC1, ICA1, HIBCH, TIMM50, PDHB, SHARPIN, CCT2, DPP3, PHB1, RPUSD3, SMIM1, CASP6, POLD2, NAA20, COPS5, TSLIG1, HAX1, POLR2H, FARSA, SDHA, GPN1, HMGCL, TIMM10, TRAPPC12, SIGMAR1, RPA2, NT5C, AFMID, PCK2, GOT1, COQ5, UQCR10, KCNH2, MRPL42, MRPL39, SDHB, MTAP, AP1S1, AAGAB, RPF2, MRPL3, CMAS, PSMD14, TSFM, FAM89A, ALKBH3, CLPX, SOD1, LXN, SRPK1, PEX2, CLUH, HCCS, YARS2, SORD, ENDOG, POP4, PCMT1, RMDN2, TIMM13, GART, RNASEH2A, NDUFAF4, UBE2V2, MRPL49, MRPS31, NFIA, ALDH18A1, SLC25A13, CDK4, MCM2, ALDH1A1, MIPEP, CRLS1, SUPT20H, FUZ, EIF2B1, COPS4, PMPCA, NDUFA10, HOOK1, PIR, TXNL1, GTF2A2, MRPL13, MSH2, FARS2, SNRPB2, MRPL36, CLNS1A, POLRMT, PRMT1, PTRH1, MOGS, CWC27, ENG, COQ9, PSMG3, VPS16, HSPBP1, CISD2, HSD17B8, FLAD1, ECH1, MRPL19, PSMG1, MED16, PDAP1, MRPL16, RPP40, HDDC3, PIH1D1, APOBEC3C, KGD4, TIMMDC1, SUCLG2, IDE, XTBD1, MRPS12, NME1, PUS7L, PYURF, MRPL47, RAD50, BOLA3, MLST8, GTF2H5, NFS1, NDUFB5, RFC4, NMNAT3, NUDC, HSPD1, TIMM22, ETFA, NOL10, CPSF4, FH, GAL, TTLL12, TARS2, ADH5, FAM162A, ESD, UQCC2, IMMT, DGCR6L, TAF9, PRIM1, CASP3, TMEM126B, SLC43A1, FKBP3, CCT5, ANK1, AAMDC, TMEM14A, LAS1L, HBS1L, THOC6, PLA2G12A, PCID2, CISD1, HSDL2, CA1, MCM6, SDHC, MRPS35, TMX2, DYNC2LI1, TMEM141, FAM114A2, GTF2F2, MPC2, SLC44A4, GRPEL1, ATAD3A, TPGS2, CD59, DPH2, POLR1E, ITPA, TMEM242, CNRIP1, PSMD6, VDAC3, TOMM40, HMGN5, BCAT2, PSMC2, NDUFA8, DPY30, RPL26L1, CCT6A, MFSD2B, MCCC2, AKR1C1, CPSF2, ATIC, SEC14L2, AAMP, LCA5, STOML2, MIX23, SHMT1, MRPS28, SCOC, VRK2, ARMC10, NOLC1, PPIL1, PDSS1, IVD, DENND10, GCDH, ZNHIT3, SDAD1, SLC33A2, PFDN4, HIBADH, SLC37A4, UBE2J2, RPP38, MPDU1, SNRNP40, APEX2, EEF1E1, COMMD4, ANAPC7, NMRAL1, FEN1, ACADS, KEAP1, XK, NAT10, NEDD4L, TAF12, CYC1, DPCD, UBAP2L, EPCAM, FBXO7, GPR155, ANKRD26, ATG3, NBAS, CCT7, FAM124B, COQ3, CCT3, ORC4, B4GALT2, PSMB2, SPTBN2, CDC16, RTCB, SRRD, ERI3, MYH10, MRPS18C, OAT, PRDX3, SRI, SF3A3, IMMP1L, PDCD11, COX15, GRHPR, NOP56, GCSH, MCM3, GPT, GSTT1, MLH1, ECI1, SMYD5, GTF2H1, MRPL17, SLC35A4, GTF3C6, SNRPC, METTL21A, AASDHPPT, VCF2, CUL4A, NUDCD2, NDUFA5, TP53I3, DOHH, GSPT1, SF3B3, FHL2, ASNSD1, PFKM, KDM1A, ADD2, API5, GUF1, GCAT, STK25, MRPL12, PNPO, TBL3, MRPL51, FN3KRP, MRPL43, EXTL2, FECH, PPA2, TTC32, DIMT1, MALSU1, MCTS1, CETN2, NT5DC1, PSMD12, ACD, MRPL52, PPIL3, WDR46, RRP1, THYN1, HBQ1, AHSA1, BLVRB, TUBB2A, EMG1, MRPL27, CDK10, MRPS15, PPOX, SYNGR1, ABHD14B, MRPS26, PRMT3, OARD1, ELAC2, FARSB, PRKAR1B, MRPL34, TDG, DDX18, PPT2, AIG1, CCDC112, CCDC124, IFT38, RRP9, COA3, PCCB, NDUFAB1, PRKAG1, TRUB2, RAB9A, SUCLA2, TMEM216, UFSP2, HSD3B7, SLC43A3, SMC6, MRPL18, PSMG4, PNPLA4, SLC39A4, SAMM50, COPB2, EAPP, NDUFV2, MCM5, LEO1, COX14, AHSP, DNAJC8, MED25, DDX56, ACO2, DSN1, UCHL3, THOC7, ASF1A, HEBP1, NMU, FLYWCH2, ACAA2, CBR4, NOP10, HLTF, TARBP2, PHB2, MICOS10, HSPA4, SSBP1, RFC2, COA5, CSE1L, ALKBH2, CCT4, GLOD4, KLHL12, NDUFA6, HBB, ACOT2, SPRYD7, PDRG1, PSMA3, VARS1, ANAPC13, RPS27L, FSCN1, FTSJ3, NIPSNAP1, WDR12, AHCY, PLRG1, SLC25A21, NEDD4, IMP4, MITD1, HAGHL, VPS72, SARS2, MRPS2, BCCIP, POLA2, TMEM161A, RPUSD1, COQ4, PDHA1, HAT1, GSS, POLR3GL, FKBP4, COQ2, EIF2D, TIMM17B, ATAD1, APIP, OMA1, MRPL28, CSTF1, TST, GNL3, TRAP1, MUC1, SLC38A5, RBX1, NDUFC1, RUVBL2, CINP, MECR, MRPL41, MYBBP1A, RMDN1, GOT2, DECR2, MRPL14, UROS, AK2, PRXL2B, MPHOSPH6, SSB, POP7, IFT74, UQCRFS1, FASTKD1, ISCA2, CIAPIN1, PSMD1, PTGES2, UBAC1, CD40LG, ECHS1, QTRT1, HSPE1, RFK, PHF6, MRGBP, TTC1, MAPDA, FN3K, SCO1, MRPS16, MRPS10, NOP58, ACAD9, PAICS, MTX1, SURF6, DAXX, GSKIP, ABCF2, MRPS18A, EXOSC7, DPH6, STK32C, FBXO22, ORC3, NECAP2, TMEM218, TRAPPC4, DNPH1, TMEM69, ATP5MF, METTL13, FASTKD2, DHODH, EIF2B5, MRPS14, PELP1, MRPS6, BCKDHB, WDR33, MRPS7, UCHL5, MAEA, AAAS, SUPT16H, RILP, SKIC8, ABT1, VPS25, ARV1, DKC1, TAF6, ECSIT, NME7, MRPL35, PISD, REC8, PSMF1, G3BP1, KLF1, MRTO4, MKS1, NOP16, PNMT, EIF4EBP1, NMI, PSME3, TFR2, ST6GALNAC1, MYCBP, STIP1, ALG3, MRPL4, TIMCC, CARS2, GPATCH4, NPM3, PSMC4, ANKRD27, EIF5B, IFRD2, PCYT2, CCDC25, GBGT1, AMT, DRG2, EIF2S1, TIMM8A, SLX9, DHRS11, NEURL1, CBR1, UTP18, DCUN1D5, VBP1, TXNDC17, RUVBL1, SLC19A1, GLRX2, PFDN6, ABCE1, SMS, LYAR, MTREX, MTX2, RFESD, URM1, COMMD3, MRPS30, C1D, ECI2, KCNN4, MMAB, MACROD1, MCAT, PEX3, RAD51C, CISD3, COCH, PAFAH1B3, BMS1, AIFM1, HIGD1A, SLC29A1, SMIM10, GEMIN2, CACYBP, DNAJC19, NDUFV3, METAP2, AGMAT, CDH1, CMBL, DEXI, MRPL37, PTGES3, FIS1, XPO5, HSD17B10, TMEM97, HADHB, ATP5MC1, DCAF13, PSMB5, PYCR1, SNRPG, DAP3, MRPL2, SRSF1, NELFB, TEX30, UROD, AIMP2, UTP14A, HNRNPF, COA4, RWDD4, ABCC5, EIF3J, MRPL1, TRMT112, APEH, HARS1, UNG, DES, TRMT2A, MORN2, TMEM14B, RFXANK, MTIF2, ACOT13, PES1, ELOVL6, ICAM4, NME4, PSMC1, IFT43, MMUT, CCDC86, TXN2, CCDC90B, DLD, MPST, BAG2, B3GALNT1, MICU2, APOC1, TELO2, COMMD1, FAM13A, PDCD6, BPHL, PSMD3, GAD1, LAGE3, SGTA, THAP4, EBNA1BP2, PSMD10, NDUFS2, GTF2H3, PREP, ADSL, TMA16, METTL5, NUDT19, REXO2, HPS1, PDHX, CUTC, MTHFD1, MTCH2, MRPL15, ZNRD2, AGL, MRPL22, PKLR, TIMM8B, DECR1, KLHDC8B, MRPS34, BRIX1, FAHD1, SFXN4, GLRX3, MRPS18B, COX11, PRMT5, FASTKD4, ESPN, MRPL40, FAM178B, NDUFB6, NTMT1, DNAJA3, TMED1, C1QBP, VKORC1L1, ARMC1, FXN, PWP1, DDX54, CDK7, HPRT1, DCTPP1, CCDC34, CDC123, MRPL24, POLR2F, ILF2, ISOC1, ACAT1, SLC25A38, NDUFAF2, ARL2, MTFMT, CCDC28B, LPCAT3, SMIM8, POLDIP2, RAN, EIF2B3, DNAJC17, SLC39A3, PRDX2, SNRPD1, LSM6, HDAC7, MAGOHB, ABHD10, AKR1C3, CPSF3, NDUFS3, UMPS, RFC3, HADH, TSR3, NTHL1, IPO4, L3MBTL2, POMC, SLC30A9, RNF5, ARMC6, SDHD, RABEPK, UQCC5, CXADR

Column: BLOOD_BLD-2024-027692-mmc9.xlsx-Zhang_et_al-Unnamed_19
Genes (1274): PDHX, SNRPG, RALBP1, HLTF, SLC25A13, PA2G4, CEP57L1, NOC4L, VPS26A, TRUB1, PBK, POLR2E, AK2, FTSJ3, WDR18, LARS1, PSME3, MRPS28, BCCIP, RSAD1, OIP5, CASP3, GATA1, TIPRL, FKBP4, ATPAF2, LSM6, ABCE1, NSMCE2, MED27, MMUT, MOB4, UMPS, TACO1, PDHA1, MORN2, POLR2H, HCCS, NEDD4, SMC6, LRPPRC, RMDN1, PBDC1, CIAPIN1, EPHB4, METTL21A, DDRGK1, CHID1, FAHD2B, TPGS2, GPN1, DHRS11, MDN1, ABCC5, UBE2S, GTF2A2, NDFIP1, WDR43, TIMM44, NDUFS8, GART, AHSP, DNAJC11, POLRMT, CASP6, MRPL43, TRAPPC4, SEC14L2, CYCS, SART3, CPSF3, METTL2A, POLA2, SNX8, JMJD8, SIGMAR1, MRPS6, UTP14A, TXNDC9, KLHDC8B, LEO1, EAPP, AKR1C3, UQCC2, FAHD1, KXD1, CCDC34, BUB1, RPS6KL1, FIS1, GPN3, EIF4E, RSRC1, NOLC1, SFXN4, ATG3, FBXO7, VCP, TIMM10, KLHL7, MAD2L1, CDC123, DKC1, AHSA1, IDE, SLC25A21, PSMD9, SHMT1, COQ4, MRTO4, DPM1, NCAPD2, MINPP1, RRP7A, SARS2, TCP1, AMT, GCAT, CCT2, BMS1, ATG4C, ZWILCH, VPS25, MIS18A, POLD1, SKIC8, CHMP4A, PRKAR1B, RIOK1, ZWINT, PCMT1, BLVRB, ATF1, MAEA, FN3K, CLPX, COPS3, PTGR3, TAF6, REXO2, HIBADH, USP48, MAGOH, GOT2, ARHGEF39, HBS1L, ARMC10, GTF2H5, RABEPK, NUP188, GNL3, TOMM40, LONP1, BANF1, MGST2, TUBA1C, HSPH1, UBE2C, CISD1, EIF4EBP1, UBE2J2, DPM2, COPZ1, CCT6A, RARS2, DGCR6L, INO80C, FASTKD2, SHARPIN, UBAP2, TIMM8A, GFM1, UBA5, DYNC1I2, NDUFAF7, SLC44A4, PRPSAP2, ERCC6L, ZNF706, SGTA, SRI, MRPL14, NOL7, SMIM10, TEX261, TMEM68, ALKBH4, ISOC1, UQCRC2, ARFRP1, HADH, UFSP2, NUDT19, TANGO6, TMEM69, PSMG3, SAAL1, PSMD10, SLC38A5, CHEK2, ZNRD2, MTCH2, MRPL15, NDUFV3, EMC6, FAM114A2, PRDX2, BRF2, IFT38, IFT74, MRPL41, MRPS16, ADSS2, IK, NARS1, MMAB, UBE2V2, HSPA4, PDSS1, CTPS2, OCIAD1, CDK1, HDAC7, DLGAP5, PCCB, SNW1, CCDC124, COA5, SMIM1, GSS, NUP62, CAD, LAGE3, VRK1, TRIB2, PNMT, KIF22, SSNA1, AP2B1, FAM178B, NDUFV2, CD36, NUP93, SACK1D, UNG, POP5, LETM1, TBL3, GTF3C6, DCTPP1, RUVBL2, MRPS34, TELO2, YJU2, DAXX, CMBL, PEX7, SLC25A11, STOML1, UCK2, NEK2, THAP4, APEX2, PRMT5, MRPL34, SCFD2, MRPS11, TUFM, DDX41, SRD5A3, PLK1, UTP20, HSF1, GPKOW, ESD, KIF2C, FARSA, NUDC, NAP1L4, MRPL13, SSBP1, MRPS33, HIGD1A, MIIP, SUCLA2, PSMC4, SUPT4H1, CDCA8, GOSR2, PEF1, PHKG2, TRMT112, HARS1, POP7, GALNT6, ASNSD1, RFC4, MED25, COPS4, CBR4, PUS7, HINT3, TAF12, PSMB2, HSPA9, SMIM12, RFXANK, POC1A, WDR59, NDUFS3, ACOT13, LAS1L, NDUFAF2, PARPBP, SAMM50, HSPBP1, CLUH, THOC3, KATNBL1, DDX31, MAF1, COA3, CDC16, TPD52L2, PSMD4, MMADHC, PYCR1, PPT2, ALDH18A1, HSPE1, MRPS2, GPT, ICAM4, AAMP, MTFR1, PSMA3, MYH10, EIF6, MLST8, PRXL2B, ANAPC13, BSG, PSTK, EXOSC2, STRADB, EIF2B3, SLC35A4, MRPL37, NDUFS4, ENG, NECAP2, DHODH, SH3GLB2, BLVRA, ILF2, EPOR, SNRNP40, RILP, LCA5, ECH1, AIG1, PES1, EI24, TIMCC, MRPL16, MRPL52, ACAD9, TRIP4, RNF126, EPCAM, BAG2, KIF20A, SDHC, DPY30, DDX49, NCS1, LSM10, RCCD1, DPH6, POLR3H, ASF1A, FOXRED1, FAM3A, BOLA3, MRPS12, SNX1, KPNA2, EXOSC8, ECI2, ST6GALNAC1, THOC6, TRMT61A, MRPS23, CENPM, MRPS21, TUSC2, ALG14, PAICS, SUCLG2, MRPL42, MND1, MRPL48, CDCA3, ABCB8, APEH, PUS1, NOL10, ITPA, FAF2, THEM6, UBAP2L, CKS1B, NADK2, TSPAN17, SPTBN2, ATP5MF, MUC1, TXNRD2, HSD17B8, COMMD3, SNAPIN, ACAT1, RNF5, COA6, TPRKB, MRPL35, SLC52A2, MTX2, NSUN5, HSD17B10, TAF1B, HOOK1, GLOD4, TRMT2A, SLC39A3, WDR46, ENTPD6, RAB10, KLHL12, NDUFAF4, ACSS1, VARS1, ACSL5, FSCN1, DOHH, EBNA1BP2, MTIF2, SS18L2, COPB2, AIFM1, CA1, TRAPPC12, CPSF2, RFC5, EXOSC5, VPS72, MTHFD1, RNF40, ARV1, RRM1, SPTLC2, ANK1, SREBF1, MKS1, HSDL2, PRKAG1, TMX2, SPRYD7, GSKIP, EIF2D, EIF2B5, EIF5A, ABCF2, CDCA4, BCS1L, SCO1, METTL1, AKR1C1, CDC20, GSTT1, TMEM141, HNRNPAB, PCK2, CAPRIN2, CDH1, CACYBP, DECR2, CINP, CHCHD3, RACGAP1, ISOC2, EXOSC4, PRMT1, MRPS25, PTTG1, B3GALNT1, CDK7, RPL22L1, MPDU1, DDX54, CISD3, AHCY, CENPA, GADD45GIP1, PPIL3, MRPL12, NOC3L, GSPT1, CTU2, NOP16, NOP58, GTPBP6, DDX23, TRAF7, PSMG4, PSMG1, TFAM, MRPL22, PNPT1, DYNC2I2, MRPS26, EGLN2, GEMIN7, GLRX2, HPS1, AAAS, ERI3, NMI, KATNA1, RMND5B, UROS, MRFAP1L1, FASTKD1, TMA16, EIF4E2, PSMD11, KCNH2, GAR1, FN3KRP, PINX1, LYAR, PEX10, TIMM50, WDR33, MRPL49, RPF2, KLF1, LDB1, NDUFS1, PSMB5, PNPO, DNAJC8, ALG3, MKKS, NDUFS7, NELFB, PAK1IP1, NAA10, TTC32, CKAP5, PGAM5, MAD1L1, MRPL51, SLX9, AAGAB, ASH2L, EXOSC1, MRPL55, COA8, TIPIN, ASL, CLTA, FUZ, ROGDI, PLA2G12A, POLR2K, HBQ1, PSMC6, HADHB, USP39, PEX3, FASTKD4, PRKAB1, CLN6, LPCAT3, KEAP1, SNRPC, ARMC6, TST, TSLIG1, MTX1, TRAP1, ALDH1A1, CENPW, PELP1, GPS1, PFDN4, POLD2, SERBP1, ATP5IF1, SPC25, GTF3C5, HMBS, RBM42, MED16, THRA, RRP9, MRPL2, IMP4, ORC3, COQ5, GTPBP4, HSPD1, MRPL28, POLR2D, EIF2S1, METTL5, WDR4, RAB9A, SPDL1, PHF6, PCID2, SRM, ECHS1, TFR2, RITA1, DPH2, METAP2, MRGBP, SLC29A1, MED12, MCRS1, TAF9, NTHL1, PSMC1, UCHL5, ARMC1, EMG1, GEMIN2, WDHD1, ZC3H13, NUP133, CHMP6, NUP37, HAX1, STIP1, MPHOSPH6, PPP1R11, TSR3, RANGAP1, TFB2M, B4GALT2, DDX39A, MRPS15, NTMT1, L3MBTL2, STK32C, TTLL12, CCT7, PRPS1, NDUFA8, BCKDHB, MRPL39, CXADR, NDUFA10, KGD4, SLC43A1, NIBAN2, ZNHIT3, XK, SOD1, BCAT2, DUSP11, ELOVL6, DOLPP1, MFSD2B, GRPEL1, SLC27A5, NDUFB6, FANCD2, SF3B4, DNAJC19, DDX56, MRPL17, AFG2A, NME1, SLC37A4, PXMP4, UBE2T, MRPL47, PTGES3, STEAP3, GIGYF2, GRTP1, ORC1, RTCB, NAA20, HMGB3, RHOT2, AIMP2, GAD1, RPIA, PPP4C, MPC2, FARSB, ADSL, SRPK1, YIF1A, ERI1, MBOAT2, CENPF, MRPL40, SCOC, NARF, COASY, URM1, COMMD10, FASTK, CEP85, CMSS1, EIF5B, YDJC, PIP5K1B, GNL2, SF3B3, NOC2L, MTFR2, GOT1, DIMT1, NME4, TAB1, AGL, TGM2, KIF15, RHNO1, MRPL4, MRPL3, STK25, ATP5PB, CARS2, PCYT2, CDC42BPA, TUBB4B, COPS5, KIF4A, SPATA33, PARP2, SDHB, TRMU, TMEM242, AURKA, CUTC, FXN, HK1, KCNN4, FAM162A, BUB3, MUS81, FRA10AC1, CUL4A, NUDCD2, GET3, MRPL45, DCUN1D5, SNRPD3, PSMA4, KRT13, LARS2, QTRT1, HIBCH, CLPP, CNNM2, FDPS, ABT1, USP5, MICOS10, ECSIT, DNPH1, PDCD11, DRG2, UBLCP1, IFRD2, E2F4, GTF2H1, CBR1, POLR3GL, A4GALT, NIPSNAP3A, LTV1, ACO2, MTLN, ALKBH3, GPATCH4, PPA2, SDHA, RPAP3, RBFA, NOB1, TTK, GALNT10, TIMMDC1, XPO5, EIF3J, MRPS18C, PSMD6, ESPN, HMMR, MRPS9, API5, WDR12, NOP10, ECHDC1, VPS29, HSD3B7, NMNAT3, PDHB, CLPB, CSE1L, ADRM1, ALG1, RBX1, AURKB, UCHL3, NOP14, PSMD12, SPTA1, ETFA, DCAF13, IVD, TEX30, CD320, UBQLN4, WDR70, REC8, FEN1, GUF1, PPIE, TUBB2A, RAD50, RRP1, CDK5RAP1, SMYD5, SLC19A1, UBIAD1, DYNLRB1, MOGS, TIMM22, NME7, GRPEL2, RPA2, U2SURP, NBAS, EPRS1, NUDT9, COA4, NPRL3, THOC7, DES, CALM2, RAD23A, DEXI, CYC1, AUP1, TMEM222, PITHD1, AASDHPPT, REPS2, PSMC2, PIGH, OMA1, C1QBP, SLC39A8, DDX10, MED4, BTF3L4, SLC25A38, ATAD1, BCL2L12, CCHCR1, MICU2, DPCD, SORD, CD82, CKS2, LYRM7, PDZD11, TOP2A, EEFSEC, MRPL46, RNASE1, CHCHD1, OGFOD1, RCL1, COQ3, ADPRS, GMNN, PSMD1, KIF20B, LSM2, PPP1R8, NEURL1, TFIP11, PIH1D1, TSFM, EPS15L1, EMC8, STOML2, TXNDC17, PSMC3, GCSH, ALG8, GTF2F2, DCAF6, MYCBP, SUPT16H, EYA3, TRIP13, OAT, BABAM1, BRIX1, TPX2, COQ2, APOM, GTF2H3, CCT3, ENOSF1, LYPLA2, PTRH1, TSR1, RHAG, MAGOHB, VPS52, SF3A3, DCAF7, PMPCB, TFAP4, IMMT, PDAP1, RAP1A, UQCR10, NDUFB3, AIMP1, HPRT1, TARS2, CLTC, PPOX, COA1, STAU1, PKLR, CCDC137, DDX28, ATP5MC1, THYN1, WDR3, GCDH, POLDIP2, ATAD3B, CD59, CMAS, PEX14, PLEKHJ1, ECI1, ANTKMT, ATIC, HAGHL, SNRPD1, LRRCC1, CCT4, ORC4, RAD51C, SURF6, NAT10, KDM1A, SDHD, ACADS, PTDSS2, NPRL2, SLC16A9, MRPL50, ANP32A, NUP107, PSMA5, MRPS18B, MRPL1, ADD2, HES6, HDAC3, MPST, PPIL1, TMEM14A, MPHOSPH10, DENND2D, SAYSD1, SLIRP, SRRD, TIMM17B, AKAP1, FADS2, COX11, TIMM13, MED24, NMT1, METTL2B, TP53RK, APOC1, HMGN5, TXN2, GBGT1, CDK4, TRAIP, ALKBH2, PTCD3, ADH5, RCC1, PSMD3, PTGES2, RER1, MALSU1, MCAT, ERAL1, PTRH2, RPUSD3, THOP1, SMUG1, COMMD1, NDUFC1, MRPL20, SLC27A2, SRSF1, TXNL1, GLRX3, PRPF31, DAP3, RPL26L1, ELAC2, PQBP1, PPAN, NOP56, CCDC112, DRG1, CNRIP1, CSNK2A1, PSMD14, PSMD7, NT5C, GPALPP1, ZMAT2, NDUFAB1, MRPS30, RFK, MRPS10, CPAP, FUNDC2, PIGQ, RARS1, MCCC2, NDUFS2, MIX23, NCAPH, DUS3L, PHB2, TRAF2, DNTTIP1, MRRF, COMMD4, MITD1, PFDN1, GRWD1, QDPR, MECR, MRPS7, MRPL18, EIF2B1, PIR, HAUS7, AFMID, SSB, SLC43A3, TTC1, MRPL21, NDUFV1, DDX1, HEBP1, SLC25A39, CENPV, MRPL27, CCDC86, SCAP, DPP3, DDX18, POP4, ARFIP2, RAE1, TMEM14C, SUGT1, YARS2, RNF26, APOBEC3C, SLC33A2, APOBEC3B, NIFK, MRPL10, CPSF4, SMC2, ISCA2, MRPL44, RFESD, MRPS31, MORF4L2, MRPS35, FBXL15, NPM3, SNAPC5, RNASEH2A, DNAJA3, MOSPD3, MRPS18A, SPC24, MRPL36, DLD, PFKM, EXOSC3, CDC23, DECR1, POLR3K, CHMP1A, MIPEP, DNAJC17, TMEM161A, PUF60, ENDOG, DHX32, CCNB2, MRPL19, LXN, UTP18, NFIA, ILKAP, NUBP2, METTL13, COG2, ANAPC7, HAGH, TUBG1, PWP1, TARS1, FECH, MSH2, MTREX, PAFAH1B3, WDR77, MLH1, COQ9, PMPCA, IPO11, DEPDC1B, MACROD1, SLC48A1, C1D, HNRNPF, SYNGR1, PPIH, TMEM126B, UROD, NMU, FHL2, EMC4, DCTN2, MED8, ICA1, TDG, DTYMK, ATP6V1C1, PDCD6, CENPK, ABCF1, PLRG1, TBC1D7, CWC27, EEF1E1, PRMT3, HDDC3, NCLN, ACTL6A, FAM89A, CCNA2, FBH1, MRPS22, POLR1E, GAL, WBP11, RPUSD1, MRPS14, HBB, CDK10, THG1L, VBP1, PPID, PRDX3, REXO4, KNSTRN, CDKN3, NELFCD, PHB1, IFT43, FAM216A, UPF3B, KEL, FAM124B, RRP36, TARBP2, FH, MCTS1, VRK2, CCT5, HAT1, NIP7, MRPL24, POLE2, SLC39A4, CISD2, CSTF1, FBXO22, COX14, RUVBL1, EFTUD2, RAN, UTP6, CCNB1, EXOSC7, POLR2F, ACAA2, UQCRFS1, DEPDC1, PSMG2, CRLS1, MYBBP1A, COG4, VCF2, TRAPPC3, PFDN6, IARS1, IPO4, RPP38, CENPT, LRRC47, ACTR6, RPP40, AATF, TIMM8B, TRUB2, PPP5C, TMEM14B, SDAD1, G3BP1, BPHL, NDUFA6, GLRX, TMEM97, NFS1, PSMF1, CCAR1, UBAC1, FLAD1, ATAD3A, DLAT, LRRC59, ANKRD27, EIF3A, PNPLA4, VDAC3, COCH, PISD, FARS2
